Paper: PMC8967714
Source: Rummagene, which extracts columns of genes from supplementary tables. Genes are given as human symbols even where the study used another organism, and not in the table's order.

Column: 41586_2022_4489_MOESM4_ESM.docx-4-Gene
Caption: Beginning June 2020, four participants were enrolled on dose level **1**  This file contains Supplementary Tables 1-10
Genes (20): CCL8 BCL11A RETN CFAP92 AP1S2 TNFAIP6 SECTM1 OLFM1 LYZ MPEG1 G0S2 SOWAHC ATF5 AREG FLT1 SPHK1 VCAN CXCL2 THBD AQP9

Column: 41586_2022_4489_MOESM4_ESM.docx-5-Gene
Caption: Beginning June 2020, four participants were enrolled on dose level **1**  This file contains Supplementary Tables 1-10
Genes (71): MMP7 TNFSF9 COL22A1 PRSS57 HSPA1B AK1 TIMP4 CCL3L1 HAMP SCG5 MT1H ITLN1 SERPINE1 BACE2 TPSB2 HBEGF FLT3 MT3 TPD52L1 TPPP3 PRG2 EGR2 MYL9 TNF HCAR2 H2BC11 TMEM158 L1CAM TRIM2 LRG1 EGR3 ITGA2B SDS CCL23 SLC16A10 TLE1 AK5 OCSTAMP F3 TBC1D4 ANGPTL4 HCAR3 TNFRSF9 CCL18 CLEC4C AFF3 S100P IGFBP6 GDF15 RCAN1 ERBB3 MT1M CD1E ITGB8 UCHL1 DHRS9 FCGBP CRIP2 MDK RARRES1 MATK CCL7 CRABP2 INHBA FOSB MAG ENHO FABP4 CD1A COL6A1 CES1

Column: 41586_2022_4489_MOESM4_ESM.docx-9-Antigen
Caption: Beginning June 2020, four participants were enrolled on dose level **1**  This file contains Supplementary Tables 1-10
Genes (9): CD8A ENTPD1 FAS B3GAT1 CD14 CD4 CCR7 PTPRC CD33

Column: 41586_2022_4489_MOESM4_ESM.docx-10-Antigen
Caption: Beginning June 2020, four participants were enrolled on dose level **1**  This file contains Supplementary Tables 1-10
Genes (5): CD4 PTPRC CD8A CD276 CD14
